Paper: PMC6527697
Source: Rummagene, which extracts columns of genes from supplementary tables. Genes are given as human symbols even where the study used another organism, and not in the table's order.

Column: 41467_2019_9960_MOESM10_ESM.xlsx-FC_upstream_analysis-Upstream_Regulator
Caption: network as the predominant contributor, encompassing 22 of 50 genes (44.0%, overlap P = **6**)  Supplementary Data 6
Genes (79): ADCYAP1, ADM, ADORA2A, AKAP5, APOE, AR, ATXN7, BAMBI, BDNF, BHLHE40, BMP7, BSN, CADPS, CADPS2, CAMK4, CAMKK2, CCK, CDK5, CDK5R2, CNR1, CORT, CPE, CREB1, CREM, CTCF, CYFIP1, DNMT1, EED, EEF2, EFNA2, EFNA5, FEV, FMR1, FOS, FOXO1, FYN, GABBR2, GDNF, HDAC3, HDAC4, HDAC5, HDAC7, HTT, IFNG, ITPR1, KDM1A, KISS1R, MAPK8IP1, MAPK8IP2, MAPT, MEF2C, MKNK1, NAMPT, NOS1, NR2E1, NTRK1, PDYN, PHGDH, PLAT, PLG, PSEN1, PTTG1, RAD21, RCAN1, RELN, REST, SERPINE2, SLC30A3, SMAD3, SMAD4, SNCA, SP1, TGFB1, TGFBR2, TP53, TSC2, UBA6, UNG, VEGFB
